Paper: PMC5893530
Source: Rummagene, which extracts columns of genes from supplementary tables. Genes are given as human symbols even where the study used another organism, and not in the table's order.

Column: main.nxml--Protein
Caption: significant difference between the baseline levels of the patient group and the control group (**Table 3**)  Associations between baseline levels of proteins in patients and controls and hazard ratios for any failure from univariate Cox analysis. All expression values are log2 transformations of absolute levels in ng/LEGFRLeptinOPNVEGFR-1VEGFR-2IL-2IL-13PDGF-bbTNFPAI-1SDF-1aIL-4IL-6IL-8EotaxinG-CSFVEGFGRO-aHGF
Genes (11): HGF, IL4, VEGFA, EGFR, IL2, IL6, TNF, SPP1, SERPINE1, FLT1, IL13
